Paper: PMC9928024
Gene lists read by software from the paper's tables and supplementary files (Rummagene). Names were converted to human gene symbols, whatever the organism studied; row order is not kept.

Column: media-1.xlsx-Sheet1-_Decoupling_signature_genes
Caption: association. Using this model, we identified a gene set of 235 genes (Figure 1D) (**Supplementary file 1**)
Genes (216): KIR3DL2 BLK GPR25 FOXP3 CD79A MS4A1 CASP5 CFP POU2AF1 CD3E FCRL5 IKZF1 GNGT2 PLA2G2D FXYD2 CD27 SIGLEC14 CD19 P2RY10 ZBED2 CD8A SLC12A3 ACAP1 CD40LG LCK IL12B TBX21 CD3G ADAMDEC1 SIRPD HTRA4 FCRL4 LILRB1 CCRL2 CD6 SIGLEC8 CD247 SIGLEC10 LAX1 CARD11 ZBP1 TFEC SPOCK2 SLFN12L NLRC3 ARRDC5 GPR174 IL9R CLEC4E CARMIL2 CCR4 FCRL6 TNFRSF17 GZMB SPN IRF8 HEATR9 CXCR5 RASAL3 GZMK RGS18 CD7 IRAG2 KLRD1 RUFY4 DAPP1 CCR2 CD69 LY9 ABCD2 CCR5 FASLG AKAP5 GTSF1L TLR10 LTA ZNF831 TMEM35A NKG7 S1PR4 NEUROG3 GPBAR1 KIR2DL4 GBP5 GPR31 TESPA1 GZMH CD8B CD226 NUGGC SIT1 IDO1 TIGIT SOWAHD SSTR3 IL27 WDFY4 BCL2L14 MYBPC3 LGALS14 JAKMIP1 LILRA1 KLRC1 RGL4 PRF1 TIFAB SMIM43 CXCR3 TBC1D10C SLFN14 SPIB PDCD1 SH2D1A PTPRC CRTAM C16orf54 TIMD4 LTB HSH2D LAG3 ZNF80 CD5 ZC3H12D RTP5 XCR1 ITK SLAMF6 THEMIS TNFRSF9 XCL2 ITGAL TARP LGALS2 CCL25 SIRPG PTPRCAP PNOC DNAJC5B FGD2 SLA2 IDO2 RAB37 ZNF683 RASGRP2 JSRP1 ARHGAP9 STAT4 FLT3 GPR18 HSF5 CXCR6 SPIC SP140 NCR3 OR52N4 ASCL2 DCANP1 FCRL3 TMEM156 CCR8 TRAT1 VAV1 CD3D CD72 IPCEF1 ITGAD GIMAP7 GIMAP1 CD5L TTC24 UBASH3A PDCD1LG2 IL21R CD80 TMEM150B CD300LF CXCL13 DTHD1 PTPN22 IKZF3 STAP1 P2RY13 IL18RAP CCR7 CALHM6 P2RY8 RHOH SPNS3 SASH3 EXOC3L4 TNIP3 FCRL2 IL21 TRAF3IP3 FUT7 LIME1 IFNG TAGAP C4orf50 ICOS LILRA4 SAMD3 TNFRSF13B TLR8 HSPA12B PVRIG CD2 CYTIP SNX20 HLA-DOB P2RX1 SCIMP GZMA GPR171 BIN2 ZBTB32
